Paper: PMC7878858
Source: Rummagene, which extracts columns of genes from supplementary tables. Genes are given as human symbols even where the study used another organism, and not in the table's order.

Column: 41525_2021_Article_178.nxml--Gene
Caption: individuals have at least one variant that could affect medication choice or dosage (Table **5**)  Frequency distribution of pharmacogenetic phenotypes predicted by genotypes of TWB cohortCYP2B6CYP2C19CYP2C9CYP3A5IL28NAT2SLCO1B1TPMTUGT1A1VKORC1HLA-A*3101HLA-B*1502HLA-B*5701HLA-B*5801MT-RNR1
Genes (9): CYP2B6, TPMT, CYP3A5, CYP2C19, NAT2, SLCO1B1, CYP2C9, VKORC1, UGT1A1
